Paper: PMC10629159 (part 3 of 3)
Gene lists read by software from the paper's tables and supplementary files (Rummagene). Names were converted to human gene symbols, whatever the organism studied; row order is not kept.

Column: 40478_2023_1673_MOESM6_ESM.xlsx-DK-MG_PhosphoSTY-Gene_names
Caption: KO vs. control ≥ 1; FDR-adjusted P-value ≤ 0.05 in DK-MG cells (Additional file **6**)  Additional file 6. Perseus analysis of phosphoproteomics MS data
Genes (1348): AAAS, AAK1, ABCF1, ABI1, ABI2, ABL2, ABLIM1, ACACA, ACIN1, ACOX1, ACSL4, ACTL6A, ACTN1, ACTR8, ADAM9, ADAMTSL1, ADAT1, ADD3, ADNP, ADRM1, AEBP2, AFAP1, AFDN, AFF1, AFF3, AFF4, AGPS, AHCTF1, AHDC1, AHNAK, AHNAK2, AJUBA, AKAP1, AKAP10, AKAP11, AKAP13, AKIRIN1, AKIRIN2, AKT1, AKT1S1, AKT2, AMOTL2, AMPH, ANK3, ANKHD1, ANKLE2, ANKRD11, ANKRD17, ANKRD28, ANKRD52, ANKS1A, ANLN, ANXA2, AP3B1, APBA1, APBB2, APC, APEH, ARAF, ARFGEF1, ARFGEF2, ARFIP1, ARHGAP11A, ARHGAP23, ARHGAP29, ARHGAP31, ARHGAP32, ARHGDIA, ARHGEF17, ARHGEF2, ARID1A, ARID4B, ARK2N, ARL6IP4, ARMC1, ARMCX2, ARPC5L, ARPP21, ARRB1, ASAP1, ASAP2, ASF1B, ASPM, ASPSCR1, ATAD2, ATF2, ATF7IP, ATG2B, ATN1, ATP11C, ATP13A3, ATP2B1, ATR, ATRIP, ATRX, ATXN1L, ATXN2, ATXN2L, AUTS2, AVEN, AXIN1, BAD, BAG3, BAIAP2L1, BARD1, BAZ1B, BAZ2A, BBX, BCAR1, BCKDHA, BCL2L12, BCL7C, BCL9, BCL9L, BCLAF1, BCOR, BCR, BET1L, BICC1, BICRAL, BLM, BLTP3B, BMS1, BOD1L1, BRAP, BRD2, BRD4, BRD7, BRD8, BRD9, BRF1, BRF2, BRIP1, BRIX1, BRMS1L, BRPF1, BTBD10, BUB1, BUB1B, BUD13, BYSL, C11orf96, C12orf43, C17orf75, C1orf174, C1orf198, C2CD5, C9orf78, CAD, CALD1, CAMK2D, CAMK4, CAMSAP1, CAMSAP2, CANX, CAP1, CARHSP1, CASKIN2, CAST, CAV1, CAVIN1, CAVIN2, CBARP, CBL, CBX3, CBX4, CBX8, CCAR2, CCDC6, CCDC82, CCDC85A, CCDC86, CCDC88A, CCDC9, CCNL1, CCSAP, CCT2, CD2BP2, CD44, CDC16, CDC20, CDC25C, CDC42EP1, CDC42EP4, CDCA2, CDCA3, CDCA5, CDCA8, CDH11, CDH6, CDK11B, CDK12, CDK13, CDK14, CDK16, CDK17, CDK7, CDR2L, CDT1, CDV3, CDYL, CENPB, CENPC, CENPF, CENPT, CEP131, CEP170, CEP350, CEP89, CEP97, CEPT1, CERT1, CFAP97, CHAF1A, CHAF1B, CHAMP1, CHD1, CHD3, CHD4, CHD8, CHD9, CHEK1, CHMP4B, CHMP7, CHORDC1, CHRAC1, CHTF18, CIAO3, CIAPIN1, CIT, CIZ1, CLASP1, CLASP2, CLASRP, CLCC1, CLIC4, CLINT1, CLIP2, CLK3, CLN3, CLSPN, CMIP, CMTR1, CNKSR2, CNKSR3, CNNM3, CNOT12, CNOT2, COBLL1, COG4, COPA, COPS3, CPAP, CPD, CPSF7, CREBBP, CRTC1, CSNK1A1, CSNK2B, CSPP1, CSRP1, CTDP1, CTDSPL2, CTNNA1, CTNNA2, CTNNB1, CTNND1, CTPS1, CTR9, CTTN, CTTNBP2NL, CTU2, CUL4B, CWC25, DAAM2, DAB2, DAB2IP, DAP, DAPK1, DAXX, DBF4, DBNL, DBR1, DCLK1, DCP1A, DCP1B, DDB2, DDI2, DDX1, DDX10, DDX20, DDX21, DDX39B, DDX3X, DDX41, DDX47, DDX54, DDX55, DEK, DENND1A, DFFA, DGCR8, DHX16, DHX29, DHX38, DHX8, DIDO1, DIP2A, DKC1, DLC1, DLG1, DLG5, DLGAP4, DLGAP5, DNAJA1, DNAJC2, DNM1, DNM1L, DNMT1, DNTTIP1, DNTTIP2, DOCK4, DOCK6, DOCK7, DOT1L, DPF2, DPYSL3, DROSHA, DST, DTD1, DTL, DTX2, DUT, DVL3, DYNC1I2, DYNC1LI1, E2F4, EAF1, ECT2, EDC4, EEF1B2, EEF1G, EEF2, EFNB2, EGLN1, EHBP1, EHBP1L1, EHMT1, EHMT2, EI24, EIF2AK2, EIF2B1, EIF2S2, EIF3F, EIF3H, EIF3J, EIF4B, EIF4EBP1, EIF4ENIF1, EIF4G1, EIF4G3, EIF4H, EIF5B, ELAVL1, EMD, EML4, ENAH, EPB41L2, EPHA2, EPHB4, EPN1, EPN2, EPS15L1, ERBIN, ERC1, ERCC6L, ERF, ERRFI1, ESCO2, ESF1, ESYT1, ETS1, ETV6, EVA1A, EXOC1, EXOC4, EXOSC2, EXOSC9, EZH2, F2R, FAM171A1, FAM193A, FAM234A, FAM234B, FAM53C, FAM76B, FASN, FBF1, FBXL19, FBXO28, FCHO2, FCHSD2, FERMT2, FEZ1, FGD1, FHOD1, FILIP1L, FIP1L1, FLI1, FLNA, FLNB, FLNC, FLYWCH2, FMN2, FMNL2, FNBP1, FNBP4, FNDC3A, FNTA, FOSL2, FOXC2, FOXK1, FOXK2, FOXN3, FOXO3, FOXP1, FOXP4, FRMD4A, FRMD6, FTSJ1, FTSJ3, FXR1, FYTTD1, GAB1, GAB2, GAK, GAPVD1, GAS2L1, GATAD2A, GATAD2B, GBF1, GFPT2, GGA3, GGCX, GIGYF2, GINS2, GIT2, GJA1, GLYR1, GMPS, GOLGA2, GORASP2, GPATCH8, GPR176, GPRASP2, GPRIN1, GPS1, GPSM1, GPSM2, GRK2, GRSF1, GSE1, GTF2I, GTF3C1, GTF3C3, GTPBP1, GTSE1, H1-3, H1-4, H1-5, H4C1, HARS2, HAT1, HAUS6, HBS1L, HCFC1, HDGF, HDGFL2, HDLBP, HERC1, HIRIP3, HJURP, HMGA1, HMGCS1, HNRNPH3, HNRNPK, HNRNPL, HNRNPM, HNRNPU, HP1BP3, HSD17B4, HSF1, HSP90AB1, HSPA8, HSPB1, HSPH1, HTATSF1, HUWE1, IARS1, ICE1, ID2, ID3, IGF2BP2, IKBKB, IL6ST, ILF3, IMPDH2, INCENP, ING5, INPPL1, INTS10, IQGAP3, IRF2BP1, IRF2BP2, IRS1, ITGA5, IVNS1ABP, IWS1, JADE1, JMJD1C, JPH2, JPT1, JUND, KANK1, KANK2, KANSL1, KAT6A, KAT7, KATNA1, KAZN, KCMF1, KCNK2, KCNQ5, KCTD10, KDM1A, KDM2A, KDM2B, KDM3B, KHSRP, KIAA0753, KIAA0930, KIAA1671, KIDINS220, KIF11, KIF14, KIF15, KIF18A, KIF20A, KIF20B, KIF23, KIF4A, KIF5B, KIF5C, KLC1, KLC4, KLF12, KLF2, KMT2A, KMT2C, KMT2E, KPNA2, KPNA3, KRI1, KTN1, LAMTOR1, LARP1, LARP4, LAYN, LDHB, LEMD3, LEO1, LGALS1, LIG1, LIG3, LIMK1, LIN37, LIN54, LIN9, LMNA, LMNB1, LMO7, LMOD1, LRCH2, LRCH3, LRRC47, LRRC8A, LRRFIP1, LSM14A, LSM14B, LUC7L3, LUZP1, LYST, MACF1, MACIR, MACROH2A1, MAGED2, MAGI3, MAML1, MAP1A, MAP1B, MAP1S, MAP2, MAP2K7, MAP3K1, MAP3K11, MAP3K4, MAP3K5, MAP4, MAP4K4, MAP7D3, MAPK1, MAPK1IP1L, MAPK3, MAPK6, MAPKAPK5, MARCKS, MARCKSL1, MARK2, MARK3, MAST2, MAST4, MASTL, MATR3, MBD1, MBD3, MCM2, MCM3, MCM4, MCM6, MDC1, MED13L, MED19, MED8, MELK, MEOX2, MEPCE, METAP2, MEX3A, MFAP1, MGA, MICAL2, MICAL3, MICALL1, MICALL2, MID1, MIDEAS, MIEF1, MIER1, MIER2, MIGA2, MIIP, MINK1, MIS18BP1, MKI67, MKRN2, MLPH, MOCS2, MON2, MORC2, MPDZ, MPLKIP, MPRIP, MPZL1, MRE11, MRTFB, MSH6, MSL2, MTA1, MTA2, MTDH, MTFR1, MTMR2, MTMR3, MUS81, MVB12A, MXRA8, MYBBP1A, MYCBP2, MYH9, MYLK, MYO18A, MYO1C, MYO1E, MYO9B, MYPN, MYSM1, NAA10, NAF1, NAP1L1, NAP1L4, NASP, NAV1, NAV3, NBN, NCAPD3, NCAPG, NCAPH, NCK1, NCKAP5L, NCOA3, NCOA5, NCOA6, NCOA7, NCOR2, NDC1, NDRG1, NECTIN2, NEDD1, NELFA, NELFE, NEO1, NES, NEXN, NF1, NF2, NFATC2IP, NFIC, NFKB1, NFRKB, NHERF1, NIBAN1, NIBAN2, NIFK, NIN, NIPBL, NKTR, NME1, NOC2L, NOL4L, NOL7, NOLC1, NOP10, NOP14, NOP2, NOP56, NOP58, NOPCHAP1, NOTCH2, NPM1, NRBF2, NRG1, NRP1, NSD2, NSFL1C, NSL1, NSRP1, NSUN2, NUCKS1, NUCLEOLIN, NUDC, NUFIP2, NUMA1, NUMB, NUP107, NUP133, NUP153, NUP155, NUP160, NUP188, NUP214, NUP35, NUP50, NUP62, NUP93, NUP98, NUSAP1, OBI1, OCIAD1, ORC2, ORC6, OSBP, OSBPL11, OSBPL8, OSMR, OTUD7B, OXSR1, PABPC1, PABPN1, PAFAH1B2, PAICS, PAK2, PAK4, PALLD, PALM2AKAP2, PALS1, PANK4, PARD3, PARD3B, PARG, PARP8, PARVA, PARVB, PATL1, PAXBP1, PAXX, PBDC1, PBK, PBXIP1, PCBP1, PCBP2, PCDH10, PCDH18, PCDH7, PCDHGC3, PCF11, PCM1, PDAP1, PDCL, PDE1C, PDE8A, PDGFRB, PDLIM1, PDLIM5, PDS5A, PDS5B, PDXDC1, PDZRN3, PEAK1, PFKL, PFKP, PGM2L1, PGM3, PGM5, PHACTR4, PHAX, PHF12, PHF14, PHF21A, PHF3, PHF6, PHIP, PHKA2, PHLDA2, PHLDB2, PHRF1, PI4KA, PIAS1, PIEZO1, PIKFYVE, PIMREG, PITPNB, PJA1, PJA2, PKM, PKN1, PKN2, PKP4, PLCL2, PLEKHG2, PLEKHG3, PLEKHO2, PLS3, PNN, POGZ, POLA1, POLD3, POLR1D, POLR1F, POLR1G, POLR2A, POM121C, POP1, POP5, PPFIA1, PPFIA3, PPFIBP1, PPHLN1, PPIG, PPIP5K2, PPP1R10, PPP1R12A, PPP1R12B, PPP1R13L, PPP1R18, PPP1R3F, PPP2R3A, PPP2R5D, PPP4R2, PPP6R1, PPP6R3, PQBP1, PRCC, PRKAB1, PRKAB2, PRKCA, PRKD1, PRKD3, PRKDC, PRP4K, PRPF38B, PRPF40A, PRPSAP1, PRR11, PRRC2A, PRRC2B, PSD3, PSIP1, PSMA5, PSMC3, PSMD9, PSMF1, PSRC1, PTDSS1, PTOV1, PTPN12, PTPN14, PTPN2, PTPRK, PTPRM, PTS, PUM1, PWP1, PXN, PYGO2, QSER1, RAB11FIP5, RAB13, RAB3IL1, RABGAP1L, RACGAP1, RAD18, RAD50, RAF1, RAI1, RAI14, RALGPS2, RALY, RANBP2, RANGAP1, RAPGEF1, RAPGEF6, RAPH1, RASA3, RASAL2, RAVER1, RB1, RBBP5, RBBP6, RBL1, RBL2, RBM10, RBM12B, RBM15, RBM15B, RBM17, RBM3, RBM4, RBM7, RBMS2, RBMX2, RC3H1, RCOR1, RCOR3, REEP4, RELCH, REPS1, RERE, RFC1, RGL2, RIC1, RIC8A, RIF1, RING1, RIOK2, RIPOR1, RMI1, RNF2, RNPC3, RNPS1, ROBO1, RPL12, RPL14, RPL18, RPL19, RPL4, RPLP2, RPP30, RPRD2, RPS2, RPS27, RPS3A, RPS6, RPS6KA1, RPS6KB1, RPS6KB2, RPSA, RRAS2, RRBP1, RREB1, RRP15, RRP1B, RRP36, RRP8, RSBN1L, RSF1, RSL1D1, RTN1, RTN3, RUNX1, RUNX1T1, SACS, SAFB, SAFB2, SAMD1, SAMD4A, SAMD9, SAP30, SAP30BP, SAP30L, SASH1, SATB2, SBF2, SCAF1, SCAF11, SCAF4, SCARF2, SCLT1, SCNM1, SCRIB, SEC16A, SENP1, SEPTIN10, SEPTIN7, SEPTIN9, SERBP1, SETD2, SETDB1, SETX, SF1, SF3A1, SF3B1, SF3B2, SFPQ, SFSWAP, SGTA, SH3BP4, SH3GL1, SH3KBP1, SH3PXD2B, SH3RF1, SHB, SIK2, SIK3, SIN3A, SIN3B, SIPA1, SIPA1L1, SIPA1L3, SIRT1, SIRT6, SKA3, SLAIN2, SLC12A2, SLC16A1, SLC16A3, SLC20A2, SLC35F6, SLC44A2, SLC4A1AP, SLC4A2, SLC9A1, SLIRP, SLK, SLTM, SLU7, SLX4, SLX9, SMARCA1, SMARCA4, SMARCA5, SMARCAD1, SMARCC1, SMARCC2, SMC4, SMG6, SMG7, SMTN, SNAP23, SND1, SNIP1, SNRPD2, SNTB2, SNW1, SNX15, SNX16, SNX17, SNX2, SOD1, SON, SORBS2, SP1, SP100, SP2, SPAG5, SPAG7, SPDL1, SPECC1, SPEG, SPEN, SPHK2, SPICE1, SPIN1, SPINDOC, SPTAN1, SPTBN1, SQSTM1, SRCAP, SRF, SRFBP1, SRGAP1, SRGAP2, SRP72, SRPK1, SRRM1, SRRM2, SRRT, SRSF1, SRSF11, SRSF6, SRSF9, SSX2IP, STAG2, STARD13, STAU2, STIM1, STIM2, STIP1, STK10, STK24, STK26, STK3, STMN1, STUB1, STX18, STX1A, STX4, SUCO, SUFU, SUGP1, SUMO1, SUN2, SUPT5H, SUPT6H, SURF2, SURF6, SVIL, SYMPK, SYNCRIP, SYNM, SYNPO, SYNRG, SYTL2, SZRD1, TAB1, TACC2, TACC3, TADA3, TAF15, TAF3, TAF6L, TAF7, TAGLN2, TANC2, TAOK1, TARBP2, TAX1BP3, TBC1D15, TBC1D16, TBC1D4, TBC1D5, TBCEL, TBX2, TCF12, TCF20, TCF3, TCOF1, TCP1, TDRD3, TEAD2, TEAD3, TERF2, TERF2IP, TEX2, TFAP4, TFIP11, TGFB1I1, TGS1, THOC2, THRAP3, TICRR, TIMELESS, TJP1, TJP2, TK1, TLE3, TLN1, TMBIM1, TMEM200A, TMEM87A, TMPO, TMX2, TNC, TNK2, TNS3, TOE1, TOM1, TOM1L2, TOMM34, TOP1, TOP2A, TOP2B, TOPBP1, TOR1AIP1, TOX4, TP53BP1, TP53BP2, TP53I11, TPD52L2, TPR, TPX2, TRA2B, TRAPPC10, TRIM11, TRIM24, TRIM28, TRIM3, TRIM37, TRIM41, TRIM5, TRIO, TRIP10, TRIP12, TRIP6, TRMT5, TRPS1, TRPT1, TSC1, TSC2, TSC22D4, TSHZ3, TSSC4, TTC28, TTC4, TTF1, TTK, TWF1, TWIST1, UBA1, UBA6, UBAC1, UBAP1, UBAP2L, UBE2O, UBN1, UBR1, UBR4, UBR5, UBTF, UFD1, UHRF1, UIMC1, UMPS, UNG, UNK, USP1, USP10, USP15, USP16, USP20, USP36, USP42, USP47, USP8, UTP18, VCL, VCP, VDAC1, VDAC2, VEPH1, VIM, VPS26B, WAC, WAPL, WDHD1, WDR3, WDR33, WDR44, WDR62, WDR70, WIZ, WNK1, WRAP53, XPO1, XPO4, XPO6, XRCC1, XRCC6, XRN1, XRN2, YAP1, YBX1, YEATS2, YES1, YJU2, YRDC, YTHDC1, YTHDC2, YTHDF2, YWHAE, ZBTB21, ZBTB4, ZC2HC1A, ZC3H11A, ZC3H13, ZC3H14, ZC3H18, ZC3H4, ZC3H8, ZC3HAV1, ZC3HC1, ZDHHC5, ZEB2, ZFAND3, ZFHX3, ZFHX4, ZFP36L2, ZHX3, ZMYM2, ZMYM3, ZMYM4, ZMYND8, ZNF106, ZNF217, ZNF280B, ZNF292, ZNF318, ZNF326, ZNF462, ZNF516, ZNF592, ZNF609, ZNF638, ZNF639, ZNF687, ZNF784, ZNF800, ZNF830, ZYX

Column: 40478_2023_1673_MOESM6_ESM.xlsx-U-118_PhosphoSTY-Gene_names
Caption: KO vs. control ≥ 1; FDR-adjusted P-value ≤ 0.05 in DK-MG cells (Additional file **6**)  Additional file 6. Perseus analysis of phosphoproteomics MS data
Genes (416): AAK1, ABL2, ABLIM3, ACIN1, ACSL4, ADD1, ADD3, AFAP1, AGAP3, AGFG1, AHNAK, ALS2, AMOT, AMOTL2, ANK1, ANK2, ANKHD1, ANKLE2, ANLN, ARAF, ARFGAP2, ARFIP1, ARHGAP17, ARHGAP21, ARHGAP23, ARHGAP29, ARHGAP31, ARHGAP35, ARHGEF6, ARHGEF7, ARL3, ASAP2, ASXL2, ATAD2, ATG9A, ATRIP, ATXN1, ATXN2, BAIAP2, BAZ1B, BAZ2A, BCAR3, BCL2L13, BCL7C, BCR, BIN1, BLTP3B, BMP2K, BPTF, BRCA1, BRD8, C1orf198, C2CD3, CAD, CALD1, CALU, CAMKK1, CAPZA1, CASP4, CASP8AP2, CAVIN1, CBX3, CC2D1A, CCDC80, CCNE2, CD44, CDC20, CDC42EP1, CDCA2, CDCA3, CDCA7L, CDK5RAP2, CENPC, CENPT, CEP131, CHAF1A, CHAMP1, CHERP, CIT, CLIC4, CLIP1, CLSPN, CNOT12, COBLL1, COIL, CRYBG3, CSPP1, CTNND1, CTNND2, DAB2IP, DBF4, DBNL, DCAF1, DDX20, DDX24, DDX47, DENND3, DHX29, DLC1, DLG1, DLG5, DMXL2, DNMT1, DOCK4, DPF2, DTL, DTX3L, EEF2, EEIG1, EFS, EFTUD2, EHBP1, EHBP1L1, EIF4ENIF1, EIF5B, ELOA, EML3, ENAH, EPB41L2, EPHA2, EPN2, ERCC6L, ERICH1, ESCO2, EXOC4, FAM234B, FAM76B, FARP1, FAT4, FCHO2, FLNA, FLNB, FLNC, FLYWCH1, FNBP1L, FOSL2, FOXK1, FRYL, GAS2L3, GATAD2A, GEM, GFPT2, GJA1, GNAS, GTF2I, GTF3C2, GTSE1, GYS1, H1-3, H1-4, H1-5, HECW1, HECW2, HJURP, HMGA1, HMGA2, HMOX1, HRH1, HSPB6, IGFBP5, INCENP, IQGAP1, ITPR3, JMJD1C, KANK1, KAT7, KIAA0753, KIAA0930, KIF13B, KIF20B, KLC4, LARP1, LARP6, LASP1, LIG1, LIMA1, LIMCH1, LIMK1, LMNA, LMO7, LPAR1, LRCH3, LRPAP1, LRWD1, LSM14B, LUZP1, MAP1A, MAP1B, MAP3K2, MAP3K20, MAP4K4, MAP7D3, MAPK6, MAPRE2, MARK3, MAST4, MBD3, MCM6, MCM9, MDFIC, MELK, MEPCE, MICALL1, MIDEAS, MKI67, MME, MPRIP, MSL2, MTA1, MTCL1, MTDH, MVB12A, MYC, MYO9B, MYPN, NAV3, NCAPD3, NDC1, NDE1, NECTIN1, NEXN, NF1, NFATC2IP, NFIC, NFIX, NHERF1, NHSL1, NHSL3, NIBAN1, NIFK, NOP2, NOP58, NOTCH2, NPM1, NRF1, NRG1, NSD2, NUMA1, NUMBL, OFD1, ORC1, ORC2, ORC6, OSBP2, OSBPL3, OSBPL8, PACSIN3, PALLD, PALMD, PARVA, PBK, PBRM1, PCDH7, PCLAF, PDCD4, PDE3A, PGM1, PGM2L1, PGM3, PHACTR2, PHLDA2, PHLDB1, PIMREG, PLCL1, PLEC, PLEKHA5, PLEKHF2, POLR1F, POLR1G, POP1, PPFIA3, PPP1R12A, PPP1R35, PPP1R3G, PPP2R5D, PPP4R2, PPP4R3B, PRKAB1, PRKCE, PRKDC, PRRG4, PRUNE2, PSD3, PSMD11, PTK2, PTPN12, PTPN13, PTPN2, PWP1, RAB11FIP5, RAB18, RAD18, RAD51AP1, RALGPS2, RANBP1, RANGAP1, RAPGEF2, RAPGEF6, RAPH1, RASSF8, RB1, RBBP5, RBL1, RBPJ, RFTN1, RIF1, RPGR, RPL19, RPL24, RRM2, RRP1B, RSBN1L, RTKN, RTN4, RUNX1, SAFB2, SAMHD1, SASH1, SEC16A, SEC22B, SETDB1, SGO1, SH2D4A, SH3BP4, SIK3, SIPA1L1, SIPA1L2, SLAIN2, SLC12A2, SLC20A2, SLC39A6, SLC4A2, SLC4A4, SLC4A7, SLC6A15, SMG6, SMTN, SNRK, SNX1, SNX12, SOX5, SP2, SPAG9, SPEN, SPTBN1, SRFBP1, SRGAP1, SSX2IP, STARD13, STAU2, STIM1, STUB1, STX1A, STX6, SUV39H1, SVIL, SYMPK, SYNC, SYNM, TANC2, TAOK1, TAOK2, TBC1D1, TBC1D2, TBC1D2B, TBC1D5, TBC1D9B, TBX2, TCOF1, TGS1, THRAP3, TIMELESS, TJP1, TLE1, TLE3, TLN1, TMX1, TNS1, TNS2, TNS3, TOPBP1, TP53BP1, TP53BP2, TP53I11, TRIM28, TRIM33, TRIM47, TRIP6, TTF2, UBAP2L, UBXN7, UHRF1, ULK1, UNC93B1, UQCRC1, URGCP, VAPB, VCL, VEPH1, VIM, WDR20, WIZ, WWP2, XPO1, XRCC1, XRN1, YEATS2, ZBTB21, ZC2HC1A, ZC3H12C, ZC3HAV1, ZDHHC8, ZFYVE26, ZNF638, ZNRF2, ZYX

Column: 40478_2023_1673_MOESM6_ESM.xlsx-DK-MG_Proteome-Gene_names
Caption: KO vs. control ≥ 1; FDR-adjusted P-value ≤ 0.05 in DK-MG cells (Additional file **6**)  Additional file 6. Perseus analysis of phosphoproteomics MS data
Genes (182): ACAT2, ACYP2, ADISSP, AKAP8, AKR1C1, ALDH1L1, ANLN, ANXA4, ANXA6, APPL2, ARMC6, ASAH1, ASAP2, ATP11C, ATP1A1, ATP1B1, ATXN10, BAIAP2L1, BAX, BCCIP, BPGM, BTF3, BTN2A1, BUD31, CAVIN2, CD109, CDK12, CENPF, CEP41, CHD1, CHORDC1, CHPF, COL11A1, COL14A1, COL15A1, COPZ2, CORO2B, CPD, CPQ, CPT1A, CTSB, CWC27, DDX20, DGKA, DHPS, DNAJC7, DNM1, DPP7, EDIL3, EHD3, EHD4, EML1, ENG, EPB41L2, EPHA2, ERBIN, ESYT2, EXOSC10, EXOSC2, EXOSC3, FADS2, FAF1, FAP, FKBP9, FMNL2, GAA, GBA1, GBP1, GET3, GPC1, GPX1, GRPEL1, GSDME, GUSB, H6PD, HEXA, HLA-C, HLTF, HMGB3, HMGCS1, HSD17B12, HSPBP1, HSPG2, HTRA1, ITGA5, KCTD10, KIF23, KIF4A, KIFBP, KPNA2, KRAS, LAMTOR1, LGALS3, LIG1, LMCD1, LOXL2, LRP1, MAN2A1, MAN2B1, MED1, MFGE8, MGAT1, MICAL2, MMS19, MOCS2, MYL9, MYO1D, NAGLU, NCAPD2, NCAPH, NES, NIBAN1, NME4, NQO2, NT5DC2, NTMT1, NUBP1, OGA, OGFOD1, PBK, PC, PCYOX1, PDGFRB, PDLIM3, PEX11B, PFAS, PKN2, PLA2G4A, PLCB1, PLEC, POLD1, PSAT1, PSPH, PTMA, PVR, QSOX2, RACGAP1, RANBP1, RASA4, RBM3, RBM6, RETSAT, RFTN1, RGS3, RNF40, ROCK1, RPS27L, RRAS2, SAMD9L, SCAF8, SEC61G, SEMA3A, SGSH, SGTA, SHCBP1, SHMT1, SLC27A1, SLC39A14, SMARCC1, SORBS2, SPR, SQSTM1, SVIL, SYNE3, TCIRG1, TFRC, THOC3, THOC6, TK1, TOP2A, TPP1, TPT1, TRIO, TRIP13, UAP1L1, UBE2S, UHRF1, UTP4, VRK1, XAB2, ZC3H13, ZFAND2B

Column: 40478_2023_1673_MOESM6_ESM.xlsx-U-118_Proteome-Gene_names
Caption: KO vs. control ≥ 1; FDR-adjusted P-value ≤ 0.05 in DK-MG cells (Additional file **6**)  Additional file 6. Perseus analysis of phosphoproteomics MS data
Genes (69): ACO1, ACSL4, ADD1, AKR1C1, AKR1C3, ALDH3A2, ANLN, ANXA6, ASS1, CAT, CCDC80, CD109, COL1A1, COL1A2, COL6A1, COL6A2, COL6A3, CRABP2, CSPG4, DAB2, DDAH2, DHFR, EHBP1L1, EML1, FANCI, FHL1, FST, GSDMD, HMOX1, HSD17B12, IGF2BP3, ISOC1, ITGA6, KHDRBS3, KNTC1, LUZP1, MAP3K2, MCUB, MEST, MGLL, MME, MYEF2, NDC80, NNMT, NQO1, NSUN2, NT5E, PBK, PBXIP1, PCLAF, PDGFRA, PRKRA, PTPN12, PTX3, ROBO1, RRM2, S100A4, SERPINB2, SERPINE2, SERPINH1, SLC3A2, SMTN, TENM3, TP53I11, TRIO, TUBB2A, UGDH, VASN, ZWILCH

Column: 40478_2023_1673_MOESM4_ESM.xlsx-EMP3_N47A_vs_TagRFP-display_name
Caption: replicates in either spatial reference control (Additional file 3). Previously known EMP3 interactors (e.g., CD**4**)  Additional file 4. Cytoscape annotation of BioID2 hits
Genes (245): ACAD9, ACBD3, ACP2, ADAM9, ADD3, AGFG1, AGFG2, AIFM1, AKAP10, ALG2, ALG3, ANKRD27, APBB2, APPL1, ARFGEF2, ARFIP2, ARHGAP1, ATP13A3, ATP1B1, ATP2B1, ATP2C1, ATP6AP1, ATP6V1B2, ATP7A, ATP9A, BAIAP2, BLTP3B, BNIP2, BRAT1, CANT1, CAV1, CD151, CD276, CD44, CD47, CD70, CDC42BPB, CDC50A, CDH2, CDH6, CLINT1, CLNS1A, CNNM3, CNTNAP1, COLEC12, CPD, CSPG4, CTNNAL1, CTNND1, DAB2, DAG1, DAGLB, DCPH1, DDR2, DLG1, DNAJC7, DOCK10, ECE1, EGFR, EHBP1, EMC2, EMP3, EPB41, EPB41L1, EPB41L2, EPB41L3, EPDR1, EPHA2, FAM177A1, FAP, FHIP1A, FIBP, FLOT1, FLRT2, FRS2, GAB1, GCC1, GHDC, GJA1, GNS, GPR176, HACL2, HEG1, HLA-A, HLA-C, HLA-DRA, HSDL1, ICMT, IGF2R, IL6ST, ITGA2, ITGA3, ITGA4, ITGA5, ITGA6, ITGAV, ITGB1, ITGB5, ITSN2, KDSR, KIAA0319L, LAMTOR1, LLGL1, LNPK, LPCAT3, LRBA, LRIG1, LRP1, LRRC8A, MAN2B1, MAP4K2, MFN2, MINK1, MRC2, MRPL14, MYADM, NCAM2, NDUFA12, NDUFB9, NDUFV2, NECTIN3, NF2, NIBAN1, NIBAN2, NOTCH2, NPC1, OCRL, PACSIN2, PAK2, PANX1, PCDH7, PDGFRA, PHACTR4, PICALM, PIKFYVE, PKN2, PLBD2, PLCB3, PLPP3, PLSCR4, PPFIA1, PPFIBP1, PPP1R21, PPP1R37, PPP2R5E, PRKCSH, PSEN1, PSMD14, PTPRJ, RAB13, RAB27B, RAB5B, RAB9A, RELCH, RFT1, RHOG, ROBO1, RPS6KC1, RUFY2, SCAMP3, SH3BP4, SLC11A2, SLC12A2, SLC16A3, SLC1A5, SLC20A1, SLC20A2, SLC2A1, SLC30A1, SLC33A1, SLC35B2, SLC38A1, SLC38A2, SLC39A14, SLC3A2, SLC4A7, SLC6A15, SLC7A5, SLC9A9, SLCO4A1, SMPD1, SNAP23, SNAP29, SNX1, SNX17, SNX2, SNX6, SNX8, SORT1, STAM, STARD3NL, STEAP3, STK39, STON2, STT3A, STX10, STX12, STX3, STX6, STX8, TAP1, TAP2, TBC1D23, TBC1D5, TENM3, TFRC, TMED2, TMEM106B, TMEM165, TMEM237, TMEM245, TMEM87B, TNPO1, TNPO3, TPCN1, TPD52L2, TRAP1, TTC27, TTYH3, TULP3, UBE3C, USP12, UTP6, VAMP7, VASN, VDAC2, VEPH1, VIPAS39, VPS16, VPS26B, VPS35, VPS50, VPS51, VPS53, VPS8, VTI1B, WDR11, WDR13, WDR20, WDR48, WDR7, YARS1, ZDHHC5, ZFYVE16, ZFYVE9

Column: 40478_2023_1673_MOESM4_ESM.xlsx-EMP3_vs_GAP-display_name
Caption: replicates in either spatial reference control (Additional file 3). Previously known EMP3 interactors (e.g., CD**4**)  Additional file 4. Cytoscape annotation of BioID2 hits
Genes (202): ABCE1, ACADSB, ACP2, ACSL3, ADRM1, AGFG1, AIFM1, ALDH7A1, AP1M1, AP2B1, AP3B1, APPL1, ARFGAP1, ARFGAP3, ARFGEF2, ARFIP2, ARHGAP1, ATP1A1, ATP1B3, ATP2A2, ATP2C1, ATP5F1A, ATP5F1B, ATP5F1C, ATP5ME, ATP5PD, ATP6V1A, BECN1, BLTP3B, BNIP2, CCDC47, CD44, CD47, CERS2, CHMP6, CIP2A, CLCC1, CLGN, CLINT1, COLEC12, COPG2, CPD, CPT1A, CYRIB, DAG1, DDOST, DENND4C, DHX15, DNAJC11, DNAJC13, ECE1, EIF2B3, EIF2B5, ELOVL1, EMP3, EPDR1, ERH, FAM114A2, FAM91A1, FKBP15, FN1, FYCO1, GLB1, GLG1, GOLGA4, GOLM2, GPAA1, GPAT4, GPD2, HACD3, HM13, HMGA1, HNRNPA0, HOOK3, HSD17B12, IGF2R, IMMT, IPO4, ITSN2, KIAA0319L, KIF13A, KIF5B, KPNB1, LAMTOR1, LRBA, LRP1, LSM14A, MAN2B1, MFN2, MMS19, MRC2, MSN, MYH9, NCDN, NCLN, NDUFB10, NDUFV1, NDUFV3, NNT, NOMO1, NPRL2, NSF, OSBPL11, OSTC, PGM3, PGRMC2, PHB1, PHB2, PICALM, PIGS, PIK3C3, PIKFYVE, PLD3, PSMA1, PTPN1, RAB11FIP5, RAB14, RAB35, RAB6A, RABGAP1, RALA, RELCH, REPS1, RPS5, RPS6KC1, RRM2, RTN4, RUFY1, SACM1L, SCAMP2, SCAMP3, SCFD1, SCFD2, SCYL2, SEC61A1, SERPINE2, SFXN3, SH3GL1, SLC20A1, SLC35B2, SLC38A2, SLC3A2, SLK, SMAP1, SNAP29, SNX1, SNX2, SNX29, SNX6, SNX8, SORT1, SPAG9, SPART, SPTLC1, SRP54, SRPRB, STARD3NL, STEAP3, STT3A, SUN2, SURF4, SYNJ1, TAP1, TBC1D5, TFRC, THY1, TJP1, TM9SF2, TM9SF3, TMED4, TMEM165, TMEM33, TMEM43, TMPO, TPD52L2, TPP1, TRIP11, UFL1, UGDH, UVRAG, VAMP7, VAPA, VAT1, VDAC2, VDAC3, VIPAS39, VPS26B, VPS35, VPS51, VPS53, VTI1B, WASHC3, WASHC4, WASHC5, WDR11, WDR13, WDR7, WDR91, WLS, YWHAB, ZFYVE16, ZFYVE9

Column: 40478_2023_1673_MOESM4_ESM.xlsx-EMP3_N47A_vs_GAP-display_name
Caption: replicates in either spatial reference control (Additional file 3). Previously known EMP3 interactors (e.g., CD**4**)  Additional file 4. Cytoscape annotation of BioID2 hits
Genes (181): ABCE1, ACBD3, ACP2, AGFG1, AIFM1, AKAP10, ALG2, ANKRD27, AP1M1, AP2B1, AP2S1, APPL1, ARFGAP1, ARFGEF2, ARFIP2, ARHGAP1, ATL3, ATP1B1, ATP2C1, ATP5F1B, ATP6V1B2, ATP9A, BECN1, BLTP3B, BNIP2, C1GALT1C1, CANT1, CD44, CD47, CD70, CLCC1, CLINT1, CNNM3, CNTNAP1, COG6, COLEC12, CPD, CYRIB, DAB2, DAG1, DAGLB, DOP1B, ECE1, EIF2B5, EMC2, EMP3, EPDR1, EPS15L1, FAM114A2, FAM177A1, FAM91A1, FAP, FCHO2, FHIP1A, FKBP15, FYCO1, GCC1, GMPPB, GPD2, HLA-DRA, HOOK3, HSDL1, ICMT, IGF2R, ITSN2, KIAA0319L, LAMTOR1, LNPK, LRBA, LRP1, MAGT1, MAN2B1, MFN2, MIOS, MRC2, MRPL14, NDUFB10, NDUFB9, NDUFV1, NPC1, NPRL2, OCRL, OSBPL9, OSTC, PDGFRA, PICALM, PIGU, PIK3C3, PIKFYVE, PLD3, PPP1R21, PPP1R37, PRKCSH, PRMT7, PSMD14, PTPN1, PTPN23, RAB27B, RAB35, RAB5B, RAB9A, RABGAP1, RALA, RBSN, RELCH, RPS6KC1, RTN4, RUFY1, RUFY2, SCAMP2, SCAMP3, SCFD1, SCYL2, SEC61A1, SERPINE2, SLC16A3, SLC1A5, SLC20A1, SLC2A1, SLC30A7, SLC33A1, SLC35B2, SLC38A2, SLC9A9, SMAP1, SNX1, SNX2, SNX29, SNX6, SNX8, SORT1, SPAG9, SRPRB, STAM, STARD3NL, STEAP3, STT3A, STX12, STX6, SURF4, TAP1, TBC1D23, TBC1D5, TFRC, TM9SF2, TMED1, TMED2, TMEM106B, TMEM126A, TMEM165, TMEM87B, TMPO, TPCN1, TPD52L2, TPP1, TRAP1, TTC27, TTYH3, TUBGCP3, USP12, UVRAG, VAMP7, VDAC3, VIPAS39, VPS11, VPS26B, VPS35, VPS45, VPS51, VPS8, VTI1B, WASHC3, WASHC4, WASHC5, WDR11, WDR13, WDR7, WDR91, WLS, ZFYVE16, ZFYVE9
